Paper: PMC10597444 (part 1 of 4)
Gene lists read by software from the paper's tables and supplementary files (Rummagene). Names were converted to human gene symbols, whatever the organism studied; row order is not kept.

Column: atv-43-2143-s006.xlsx-atlas_marker-Unnamed_0
Genes (1463): A2M, ABCA1, ABCA10, ABCA2, ABCA6, ABCA8, ABCC9, ABCF1, ABHD5, ABI3BP, ABL1, ABLIM1, ACAA1, ACADM, ACKR3, ACKR4, ACLY, ACOT13, ACSL3, ACTB, ACTG1, ACTN4, ACTR2, ADAM33, ADAM9, ADAMTS1, ADAMTS16, ADAMTS2, ADAMTS5, ADAMTSL2, ADAMTSL3, ADAMTSL4, ADD1, ADD3, ADGRB3, ADGRD1, ADH1B, ADI1, ADIRF, ADK, ADM, AEBP1, AFAP1, AFDN, AFF4, AGO2, AGTRAP, AHI1, AHNAK, AHNAK2, AHR, AHSA1, AIDA, AIF1L, AKAP1, AKAP12, AKAP19, ALCAM, ALDH1A1, ALDH1A3, ALDH2, AMD1, ANAPC16, ANGPT1, ANGPTL1, ANGPTL2, ANGPTL4, ANGPTL5, ANGPTL7, ANK2, ANK3, ANKRD12, ANOS1, ANTXR1, ANTXR2, ANXA1, ANXA11, ANXA2, ANXA4, ANXA5, ANXA7, AOC3, AOX1, AP3S1, APBB1IP, APOD, APOE, APP, ARAP1, ARF4, ARGLU1, ARHGAP10, ARHGAP20, ARHGAP29, ARHGDIA, ARHGDIB, ARHGEF10, ARID1B, ARID5B, ARL14EP, ARL4D, ARL6IP1, ARL6IP4, ARL6IP5, ARL8B, ARPC1A, ARPC1B, ARPC2, ARPC3, ARPC5, ARPP19, ARRDC3, ARSA, ASAP2, ASH1L, ASPN, ATF3, ATF4, ATP1A1, ATP1A2, ATP2B1, ATP5F1B, ATP5F1E, ATP5ME, ATP5PB, ATP5PD, ATP6AP1, ATRX, AUP1, AXL, B2M, BACE2, BAG2, BAMBI, BASP1, BBLN, BCLAF1, BEX3, BGN, BHLHE41, BHMT2, BIN1, BLOC1S1, BOC, BRD2, BRD7, BSG, BST2, BTF3, BTF3L4, BTG1, BTG2, C11orf96, C12orf57, C12orf75, C16orf89, C17orf58, C1QTNF2, C1QTNF3, C1QTNF4, C1R, C1S, C3, C5orf15, C5orf24, C6orf62, C6orf89, C7, C8orf33, CAB39L, CADM1, CADM2, CADM3, CALCOCO1, CALCOCO2, CALD1, CALHM2, CALM1, CALM2, CALU, CAMK1D, CAMK2N1, CAND1, CANX, CAP1, CAPN2, CAPZB, CARMIL1, CASP4, CAST, CAV1, CAVIN1, CAVIN3, CBR1, CBR3, CBX3, CBX5, CCBE1, CCDC102B, CCDC12, CCDC186, CCDC47, CCDC59, CCDC80, CCL2, CCN1, CCN2, CCN5, CCND2, CCNDBP1, CCNI, CCNL1, CCNL2, CCPG1, CCS, CCT2, CCT3, CCT7, CD151, CD248, CD34, CD44, CD55, CD59, CD81, CD9, CD99, CDC42, CDC42EP2, CDH19, CDKN1A, CDKN2AIP, CDV3, CEBPB, CEBPD, CEBPZ, CELF2, CEP152, CERCAM, CERT1, CES1, CFB, CFD, CFH, CFL1, CFL2, CGGBP1, CHD3, CHD9, CHI3L2, CHL1, CHMP2B, CHRDL1, CHST12, CIAO2B, CIBAR1, CILP, CIRBP, CIRSR, CITED2, CITED4, CLDN1, CLDN11, CLEC3B, CLIC1, CLIC4, CLSTN1, CLTB, CLU, CMTM3, CMTM5, CNN3, CNOT4, CNP, CNTN1, CNTN4, COL12A1, COL14A1, COL15A1, COL1A1, COL1A2, COL21A1, COL28A1, COL3A1, COL4A1, COL4A2, COL4A4, COL5A1, COL6A1, COL6A3, COL6A6, COL8A1, COL9A3, COLEC12, COPB1, COPS2, COPZ2, COX17, COX20, COX6C, CPE, CPED1, CPVL, CPXM1, CPXM2, CRABP2, CREB3L2, CREB5, CREBBP, CREBZF, CRIP1, CRISPLD1, CRISPLD2, CRYAB, CSF1, CSKMT, CSNK2A1, CSNK2B, CSRP1, CST3, CSTB, CTDSPL, CTNNA1, CTNNAL1, CTNNB1, CTSH, CTSK, CTTN, CUEDC2, CXCL12, CXCL14, CYBRD1, CYFIP1, CYGB, CYP1B1, CYP2E1, CYP4B1, DACT2, DBI, DBN1, DCLK1, DCTN2, DDAH2, DDB1, DDIT4, DDR2, DDX17, DDX18, DDX3X, DDX42, DDX5, DEGS1, DEPP1, DHRS3, DIAPH1, DKK3, DLGAP4, DNAJA1, DNAJB1, DNM1, DNPH1, DOCK4, DPP4, DPT, DPYSL2, DPYSL3, DRC4, DST, DSTN, DUSP1, DUSP11, DUSP12, DUT, DYNC1H1, DYNC1LI2, DYNLL1, DYNLT1, DYNLT3, EBF2, ECE1, ECHDC1, ECM1, ECRG4, EDNRB, EEA1, EEF1A1, EEF1B2, EEF1D, EFEMP1, EFHD1, EGFR, EGR1, EIF1, EIF3F, EIF3H, EIF3I, EIF4A1, EIF4A2, EIF4G2, ELN, ELOB, EMILIN1, EMILIN2, EMP1, EMP2, EMP3, ENDOD1, ENTPD2, EPAS1, EPB41L3, EPHB6, EPM2AIP1, EPN2, ERBB3, ERGIC1, ERGIC2, ERICH1, ERRFI1, ETV1, EVI5, EWSR1, EXT1, EZH1, EZR, F10, F3, FABP4, FADS3, FAIM2, FAM107B, FAM114A1, FAM133B, FAM177A1, FAM180B, FAM3C, FAM43A, FAM53C, FAT4, FAU, FBLN1, FBLN2, FBLN5, FBN1, FBXO32, FERMT2, FEZ1, FEZ2, FGF18, FGF7, FGFBP2, FGFR1OP2, FGL2, FIBIN, FILIP1, FILIP1L, FKBP10, FKBP5, FKBP8, FLNA, FLNB, FLNC, FLRT2, FMO2, FMOD, FN1, FOS, FOSB, FOSL2, FOXD1, FOXD3, FOXO1, FOXP1, FOXS1, FRZB, FSCN1, FSTL1, FSTL3, FTH1, FTL, FUS, FXYD1, FYN, FZD2, FZD4, FZD7, G0S2, GADD45B, GADD45G, GALNT10, GALNT15, GALNT16, GALNT2, GAPDH, GAS1, GAS2L3, GAS6, GAS7, GATM, GDI2, GFPT2, GFRA1, GFRA3, GGT5, GLI3, GLIPR2, GLO1, GLT8D1, GLT8D2, GLUD1, GNB2, GOLIM4, GPAA1, GPC3, GPC6, GPM6B, GPNMB, GPR155, GPSM2, GPX4, GPX8, GRID2, GRIK3, GRINA, GRK5, GSTO1, GSTP1, GUCY1A2, GUK1, GYPC, H1-10, H2AX, H2AZ1, H2AZ2, H3-3B, HADHB, HAX1, HCFC1R1, HDAC7, HDLBP, HEG1, HES1, HEXIM1, HGF, HGSNAT, HIBCH, HINT1, HLA-B, HLA-C, HLA-DPA1, HLA-DPB1, HLA-E, HLX, HM13, HMGB1, HMGB2, HMGN3, HNRNPA1, HNRNPA2B1, HNRNPA3, HNRNPD, HNRNPDL, HNRNPH1, HNRNPH3, HNRNPL, HOOK3, HSD17B12, HSD17B4, HSD3B7, HSP90AA1, HSP90AB1, HSPA12A, HSPA1A, HSPA1B, HSPA5, HSPA8, HSPB6, HSPG2, HSPH1, HTATSF1, HTRA3, ID2, ID3, ID4, IDS, IER2, IER3, IER5, IER5L, IFI27, IFI27L2, IFI6, IFITM2, IFNAR1, IFNGR2, IFRD1, IFT38, IGF1, IGFBP3, IGFBP4, IGFBP5, IGFBP6, IGFBP7, IGSF10, IL11RA, IL17D, IL1R1, IL32, IL4R, IL6ST, INMT, INTS6, INTU, IP6K2, IRF1, IRF2BP2, ISLR, ISOC2, ITGA1, ITGA11, ITGA5, ITGA6, ITGB1BP1, ITGB4, ITGB5, ITGB8, ITIH5, ITM2A, ITM2C, JADE1, JAG1, JAM3, JDP2, JMJD1C, JTB, JUN, JUNB, JUND, KANK4, KCNE4, KCNJ8, KDSR, KHDRBS1, KIDINS220, KIFAP3, KLF13, KLF2, KLF3, KLF4, KLF5, KLF6, KLF9, KMT2A, KMT2C, KPNA2, KRAS, KRR1, KRT10, KRTCAP2, KTN1, L1CAM, LAMA2, LAMA4, LAMB1, LAMB2, LAMC1, LAMP1, LAPTM4A, LARP6, LDHA, LEPR, LGALS1, LGALS12, LGI4, LHFPL6, LIMA1, LIMCH1, LMBRD1, LMCD1, LMF2, LMNA, LMTK1, LNPEP, LONP2, LOX, LOXL1, LPCAT2, LRP1, LRP10, LRRC17, LRRN4CL, LSP1, LTAP1, LTBP1, LTBP2, LTBP4, LTC4S, LUC7L, LUC7L3, LUM, MACF1, MAF, MAF1, MAFB, MAFF, MAGED2, MAL, MAN1A2, MAN2A1, MAP1B, MAP1LC3A, MAP4, MARCKS, MARCKSL1, MATN2, MBNL1, MBP, MCAM, MCL1, MCRIP1, MCUB, MDH2, MEDAG, MEF2A, MEGF6, MEGF9, MELTF, MEOX2, MESD, METRN, METRNL, MFAP2, MFAP4, MFAP5, MGAT1, MGP, MGST1, MIA, MIA3, MICALL2, MIDN, MINDY2, MKLN1, MKNK2, MLH3, MLXIP, MMP23B, MOCS2, MORF4L1, MPHOSPH10, MPLKIP, MPRIP, MPZ, MRAS, MRPL21, MRPL27, MRPL33, MRPL4, MRPL55, MRPS7, MSN, MSX1, MT-ATP6, MT-ATP8, MT-CO1, MT-CO2, MT-CO3, MT-CYB, MT-ND1, MT-ND2, MT-ND3, MT-ND4, MT-ND4L, MT1A, MT1E, MT1M, MT1X, MT2A, MTIF3, MTSS1, MVP, MXD4, MXRA8, MYADM, MYC, MYH10, MYH9, MYL12A, MYL12B, MYL6, MYL9, MYLIP, MYO6, MYOC, MYOF, N4BP2L2, NAA20, NABP1, NACA, NAMPT, NAP1L4, NASP, NAV1, NBN, NCAM1, NCOA1, NCOA7, NCOR1, NCOR2, NDRG1, NDRG2, NDUFA13, NDUFA3, NDUFA5, NDUFAB1, NDUFB7, NDUFC1, NDUFC2, NDUFS7, NEDD9, NET1, NEU1, NFE2L2, NFIB, NFIX, NFKBIA, NFKBIZ, NGFR, NHERF2, NHSL1, NICOL1, NID1, NIFK, NNMT, NPDC1, NPM1, NPR1, NR2F1, NR2F2, NR4A1, NRBP1, NRBP2, NRDC, NRN1, NRP1, NRP2, NRXN1, NRXN3, NSD3, NT5E, NTM, NTN4, NTRK2, NUB1, NUCKS1, NUCLEOLIN, NUMA1, OAT, OAZ1, ODF2L, OGFRL1, OGN, OGT, OLFML2A, OLFML2B, OLR1, OMD, OPTN, ORAI3, ORMDL1, OSR1, OSR2, OST4, OXR1, P2RY14, P4HA2, PABPC1, PAK3, PALLD, PALM, PAM, PAMR1, PAPOLA, PAPSS1, PARVA, PCBP1, PCDH9, PCM1, PCOLCE2, PCSK5, PCSK6, PCYOX1, PDCD5, PDCD6IP, PDGFD, PDGFRA, PDGFRB, PDGFRL, PDHB, PDLIM4, PDLIM5, PDLIM7, PDPN, PDS5B, PEAK1, PEAR1, PER1, PERP, PFN1, PHB1, PHF14, PHF20, PHF20L1, PHF3, PHGDH, PHLDA1, PI16, PID1, PIGT, PIK3R1, PKDCC, PKM, PKN2, PLA2G2A, PLAC9, PLAGL1, PLAT, PLAU, PLCB1, PLEKHA3, PLEKHA4, PLEKHH2, PLIN2, PLK2, PLK3, PLLP, PLP1, PLPP1, PLPP3, PLS3, PLTP, PLXDC2, PLXNA4, PMEPA1, PMP22, PNISR, PNN, PNRC1, PODN, PODNL1, POLG2, POLK, POLR2I, POLR2L, PPDPF, PPFIBP1, PPIA, PPIC, PPIL4, PPM1G, PPP1CA, PPP1CB, PPP1R10, PPP1R12A, PPP1R12B, PPP1R14B, PPP1R15A, PPP2R2A, PRDX6, PRELP, PRKCA, PRMT1, PRNP, PROCR, PRP4K, PRPF40A, PRPF6, PRPF8, PRRX1, PRRX2, PRSS23, PSD3, PSMA7, PSMB2, PSMB7, PSMC2, PTCH1, PTCH2, PTGDS, PTGES, PTGFR, PTGIS, PTGS1, PTMA, PTMS, PTN, PTOV1, PTPRA, PTTG1IP, PWP1, PXDNL, PXN, QKI, QSOX1, RAB14, RAB23, RAB2A, RAB32, RAC1, RACK1, RALGPS2, RAMP2, RANBP1, RAP1A, RAP1B, RARRES1, RARRES2, RASD1, RASSF2, RB1CC1, RBBP4, RBBP6, RBL2, RBM25, RBM26, RBM42, RBM5, RBMS1, RBMX, RBX1, RDH10, RECQL, RELN, RER1, RERE, RERG, RETREG1, REXO2, RGCC, RGL1, RGS10, RHEB, RHOA, RHOB, RHOC, RHOQ, RND3, RNF130, RNF149, RNF19A, RNF24, RNH1, RNMT, RNPS1, ROCK1, RPL10, RPL10A, RPL11, RPL13, RPL14, RPL15, RPL17, RPL18, RPL18A, RPL19, RPL21, RPL22, RPL22L1, RPL23, RPL23A, RPL24, RPL26, RPL27, RPL28, RPL29, RPL3, RPL30, RPL31, RPL32, RPL34, RPL35A, RPL36A, RPL37A, RPL39, RPL4, RPL41, RPL5, RPL6, RPL7A, RPL8, RPL9, RPLP1, RPS10, RPS11, RPS12, RPS13, RPS14, RPS15, RPS15A, RPS16, RPS19, RPS21, RPS23, RPS24, RPS25, RPS26, RPS27, RPS27A, RPS27L, RPS28, RPS3, RPS3A, RPS4X, RPS4Y1, RPS5, RPS6, RPS7, RPS8, RPS9, RPSA, RRAS, RRAS2, RRBP1, RSBN1L, RSPO3, RSRP1, RTF1, RTN4, RUFY3, RUNX1T1, RXRA, RYK, S100A10, S100A11, S100A16, S100A4, S100A6, S100A9, S100B, SAMHD1, SAP18, SAT1, SAV1, SBDS, SBSPON, SCAF11, SCAMP2, SCARA5, SCCPDH, SCN7A, SCN9A, SCOC, SCRG1, SDC2, SDCBP, SDHA, SEC31A, SEC61A1, SEC63, SECISBP2L, SEL1L, SELENBP1, SELENOP, SELENOS, SEMA3B, SEMA3C, SEMA6D, SENP6, SERF2, SERINC5, SERPINB6, SERPINE2, SERPING1, SERTAD1, SESN3, SESTD1, SETBP1, SETD7, SF3B1, SFRP2, SFRP4, SGCB, SGCE, SGMS2, SH2D4A, SH3BGRL3, SH3BP5, SH3D19, SH3GLB2, SHARPIN, SIPA1L2, SIRAL2, SKIL, SLC12A2, SLC22A17, SLC22A3, SLC25A3, SLC25A5, SLC29A1, SLC37A3, SLC38A10, SLC38A2, SLC44A1, SLC4A4, SLC4A7, SLF2, SLIT2, SLIT3, SLITRK5, SLK, SLPI, SLTM, SMAD5, SMARCA1, SMARCB1, SMC5, SMCHD1, SMIM14, SMOC2, SMURF2, SNCA, SNED1, SNRPC, SNRPD1, SNRPN, SNX5, SNX6, SNX7, SOCS1, SOCS3, SOD1, SOD2, SOD3, SON, SORCS1, SOX4, SOX6, SOX9, SP100, SPARC, SPARCL1, SPATS2L, SPON1, SPON2, SPP1, SPPL2A, SPRY1, SPRYD3, SPSB1, SPTAN1, SPTBN1, SREBF1, SREK1IP1, SRGN, SRI, SRP54, SRP72, SRPK2, SRPX, SRPX2, SRRM1, SRRM2, SRSF1, SRSF10, SRSF2, SRSF3, SRSF6, SRSF7, SSNA1, STARD13, STAT6, STAU1, STEAP4, STK17A, STK17B, STK25, STMN1, STON2, STT3B, STXBP3, STXBP6, SUCLG1, SUGP2, SULF1, SUMF2, SVBP, SVEP1, SVIL, SYNE2, SYNGR1, SYNPO2, SYPL1, SYT11, TAF1D, TAGLN, TAGLN2, TAGLN3, TAPBP, TAX1BP1, TAX1BP3, TBC1D12, TBCB, TBL1XR1, TCEAL4, TCEAL9, TCF21, TCF25, TCF4, TCF7L2, TCIM, TCP1, TENM2, TERF1, TGFBI, TGFBR1, TGFBR3, THBS1, THBS3, THBS4, THOC2, THY1, TIAM1, TIMP1, TIMP2, TIPARP, TJP1, TK2, TLN1, TM2D1, TM2D3, TM4SF1, TMEM106C, TMEM14A, TMEM176B, TMEM205, TMEM43, TMEM9B, TMOD2, TMSB10, TMSB4X, TMTC1, TNFSF10, TNRC6A, TNXB, TOB1, TOX4, TP53I13, TP53I3, TPI1, TPM1, TPM4, TPPP3, TPST1, TPT1, TRIM28, TRIO, TRIOBP, TSC22D1, TSC22D3, TSC22D4, TSG101, TSPAN18, TSPAN8, TSPO, TSPYL2, TTC14, TTC27, TTLL7, TTYH1, TUBA1A, TUBA1B, TUBB, TUBB2A, TUBB2B, TUBB4B, TUBB6, TWIST1, TXN, TXNIP, TXNL4A, TYMP, UACA, UAP1, UBA52, UBB, UBC, UBE2A, UBE2H, UBE2I, UBE2N, UBE2S, UBL5, UBTF, UBXN6, UFL1, UGDH, UGP2, UQCR11, UQCRQ, USP48, USP53, USP8, UTRN, VAMP2, VAPA, VASH2, VASN, VAT1, VCAM1, VCAN, VEGFA, VEGFD, VGLL3, VIM, VIT, VMP1, VPS28, VPS36, VPS4B, VSIR, VWA1, WASF2, WASL, WBP4, WFDC1, WNK1, WNT10B, WNT2B, WSB1, WTAP, XKR4, XRRA1, YBX1, YBX3, YIPF3, YIPF4, YWHAE, YWHAH, YWHAZ, ZBTB20, ZBTB38, ZC3HAV1, ZCCHC24, ZDHHC21, ZEB2, ZFAND5, ZFP36, ZFP36L1, ZFP36L2, ZFYVE16, ZHX1, ZMYND11, ZNF207, ZNF292, ZNF32, ZNF322, ZNF358, ZNF385A, ZNF511, ZNF638, ZNF91, ZNHIT1, ZRANB2, ZYX

Column: atv-43-2143-s006.xlsx-atlas_marker-gene
Genes (1454): A2M, ABCA1, ABCA10, ABCA2, ABCA6, ABCA8, ABCC9, ABCF1, ABHD5, ABI3BP, ABL1, ABLIM1, ACAA1, ACADM, ACKR3, ACKR4, ACLY, ACOT13, ACSL3, ACTB, ACTG1, ACTN4, ACTR2, ADAM33, ADAM9, ADAMTS1, ADAMTS16, ADAMTS2, ADAMTS5, ADAMTSL2, ADAMTSL3, ADAMTSL4, ADD1, ADD3, ADGRB3, ADGRD1, ADH1B, ADI1, ADIRF, ADK, ADM, AEBP1, AFAP1, AFDN, AFF4, AGO2, AGTRAP, AHI1, AHNAK, AHNAK2, AHR, AHSA1, AIDA, AIF1L, AKAP12, AKAP19, ALCAM, ALDH1A1, ALDH1A3, ALDH2, AMD1, ANAPC16, ANGPT1, ANGPTL1, ANGPTL2, ANGPTL4, ANGPTL5, ANGPTL7, ANK2, ANK3, ANKRD12, ANOS1, ANTXR1, ANTXR2, ANXA1, ANXA11, ANXA2, ANXA4, ANXA5, ANXA7, AOC3, AOX1, AP3S1, APBB1IP, APOD, APOE, APP, ARAP1, ARF4, ARGLU1, ARHGAP10, ARHGAP20, ARHGAP29, ARHGDIA, ARHGDIB, ARHGEF10, ARID1B, ARID5B, ARL14EP, ARL4D, ARL6IP1, ARL6IP4, ARL6IP5, ARL8B, ARPC1A, ARPC1B, ARPC2, ARPC3, ARPC5, ARPP19, ARRDC3, ARSA, ASAP2, ASH1L, ASPN, ATF3, ATF4, ATP1A1, ATP1A2, ATP2B1, ATP5F1B, ATP5F1E, ATP5ME, ATP5PB, ATP5PD, ATP6AP1, ATRX, AUP1, AXL, B2M, BACE2, BAG2, BAMBI, BASP1, BBLN, BCLAF1, BEX3, BGN, BHLHE41, BHMT2, BIN1, BLOC1S1, BOC, BRD2, BRD7, BSG, BST2, BTF3, BTF3L4, BTG1, BTG2, C11orf96, C12orf57, C12orf75, C16orf89, C17orf58, C1QTNF2, C1QTNF3, C1QTNF4, C1R, C1S, C3, C5orf15, C5orf24, C6orf62, C6orf89, C7, C8orf33, CAB39L, CADM1, CADM2, CADM3, CALCOCO1, CALCOCO2, CALD1, CALHM2, CALM1, CALM2, CALU, CAMK1D, CAMK2N1, CAND1, CANX, CAP1, CAPN2, CAPZB, CARMIL1, CASP4, CAST, CAV1, CAVIN1, CAVIN3, CBR1, CBR3, CBX3, CBX5, CCBE1, CCDC102B, CCDC12, CCDC186, CCDC47, CCDC59, CCDC80, CCL2, CCN1, CCN2, CCN5, CCND2, CCNDBP1, CCNI, CCNL1, CCNL2, CCPG1, CCS, CCT2, CCT3, CCT7, CD151, CD248, CD34, CD44, CD55, CD59, CD81, CD9, CD99, CDC42, CDC42EP2, CDH19, CDKN1A, CDKN2AIP, CDV3, CEBPB, CEBPD, CEBPZ, CELF2, CEP152, CERCAM, CERT1, CES1, CFB, CFD, CFH, CFL1, CFL2, CGGBP1, CHD3, CHD9, CHI3L2, CHL1, CHMP2B, CHRDL1, CHST12, CIAO2B, CIBAR1, CILP, CIRBP, CIRSR, CITED2, CITED4, CLDN1, CLDN11, CLEC3B, CLIC1, CLIC4, CLSTN1, CLTB, CLU, CMTM3, CMTM5, CNN3, CNOT4, CNP, CNTN1, CNTN4, COL12A1, COL14A1, COL15A1, COL1A1, COL1A2, COL21A1, COL28A1, COL3A1, COL4A1, COL4A2, COL4A4, COL5A1, COL6A1, COL6A3, COL6A6, COL8A1, COL9A3, COLEC12, COPB1, COPS2, COPZ2, COX17, COX20, COX6C, CPE, CPED1, CPVL, CPXM1, CPXM2, CRABP2, CREB3L2, CREB5, CREBBP, CREBZF, CRIP1, CRISPLD1, CRISPLD2, CRYAB, CSF1, CSKMT, CSNK2A1, CSNK2B, CSRP1, CST3, CSTB, CTDSPL, CTNNA1, CTNNAL1, CTNNB1, CTSH, CTSK, CTTN, CUEDC2, CXCL12, CXCL14, CYBRD1, CYFIP1, CYGB, CYP1B1, CYP4B1, DACT2, DBI, DBN1, DCLK1, DCTN2, DDAH2, DDB1, DDIT4, DDR2, DDX17, DDX18, DDX3X, DDX42, DDX5, DEGS1, DEPP1, DHRS3, DIAPH1, DKK3, DLGAP4, DNAJA1, DNAJB1, DNM1, DNPH1, DOCK4, DPP4, DPT, DPYSL2, DPYSL3, DST, DSTN, DUSP1, DUT, DYNC1H1, DYNC1LI2, DYNLL1, DYNLT1, DYNLT3, EBF2, ECE1, ECHDC1, ECM1, ECRG4, EDNRB, EEA1, EEF1A1, EEF1B2, EEF1D, EFEMP1, EFHD1, EGFR, EGR1, EIF1, EIF3F, EIF3H, EIF3I, EIF4A1, EIF4A2, EIF4G2, ELN, ELOB, EMILIN1, EMILIN2, EMP1, EMP2, EMP3, ENDOD1, ENTPD2, EPAS1, EPB41L3, EPHB6, EPM2AIP1, EPN2, ERBB3, ERGIC1, ERGIC2, ERICH1, ERRFI1, ETV1, EVI5, EWSR1, EXT1, EZH1, EZR, F10, F3, FABP4, FADS3, FAIM2, FAM107B, FAM114A1, FAM133B, FAM177A1, FAM180B, FAM3C, FAM43A, FAM53C, FAT4, FAU, FBLN1, FBLN2, FBLN5, FBN1, FBXO32, FERMT2, FEZ1, FEZ2, FGF18, FGF7, FGFBP2, FGFR1OP2, FGL2, FIBIN, FILIP1, FILIP1L, FKBP10, FKBP5, FKBP8, FLNA, FLNB, FLNC, FLRT2, FMO2, FMOD, FN1, FOS, FOSB, FOSL2, FOXD1, FOXD3, FOXO1, FOXP1, FOXS1, FRZB, FSCN1, FSTL1, FSTL3, FTH1, FTL, FUS, FXYD1, FYN, FZD2, FZD4, FZD7, G0S2, GADD45B, GADD45G, GALNT10, GALNT15, GALNT16, GALNT2, GAPDH, GAS1, GAS2L3, GAS6, GAS7, GATM, GDI2, GFPT2, GFRA1, GFRA3, GGT5, GLI3, GLIPR2, GLO1, GLT8D1, GLT8D2, GLUD1, GNB2, GOLIM4, GPAA1, GPC3, GPC6, GPM6B, GPNMB, GPR155, GPSM2, GPX4, GPX8, GRID2, GRIK3, GRINA, GRK5, GSTO1, GSTP1, GUCY1A2, GUK1, GYPC, H1-10, H2AX, H2AZ1, H2AZ2, H3-3B, HADHB, HAX1, HCFC1R1, HDAC7, HDLBP, HEG1, HES1, HEXIM1, HGF, HGSNAT, HIBCH, HINT1, HLA-B, HLA-C, HLA-DPA1, HLA-DPB1, HLA-E, HLX, HM13, HMGB1, HMGB2, HMGN3, HNRNPA1, HNRNPA2B1, HNRNPA3, HNRNPD, HNRNPDL, HNRNPH1, HNRNPH3, HNRNPL, HOOK3, HSD17B12, HSD17B4, HSD3B7, HSP90AA1, HSP90AB1, HSPA12A, HSPA1A, HSPA1B, HSPA5, HSPA8, HSPB6, HSPG2, HSPH1, HTATSF1, HTRA3, ID2, ID3, ID4, IDS, IER2, IER3, IER5, IER5L, IFI27, IFI27L2, IFI6, IFITM2, IFNAR1, IFNGR2, IFRD1, IFT38, IGF1, IGFBP3, IGFBP4, IGFBP5, IGFBP6, IGFBP7, IGSF10, IL11RA, IL17D, IL1R1, IL32, IL4R, IL6ST, INMT, INTS6, INTU, IP6K2, IRF1, IRF2BP2, ISLR, ISOC2, ITGA1, ITGA11, ITGA5, ITGA6, ITGB1BP1, ITGB4, ITGB5, ITGB8, ITIH5, ITM2A, ITM2C, JADE1, JAG1, JAM3, JDP2, JMJD1C, JTB, JUN, JUNB, JUND, KANK4, KCNE4, KCNJ8, KDSR, KHDRBS1, KIDINS220, KIFAP3, KLF13, KLF2, KLF3, KLF4, KLF5, KLF6, KLF9, KMT2A, KMT2C, KPNA2, KRAS, KRR1, KRT10, KRTCAP2, KTN1, L1CAM, LAMA2, LAMA4, LAMB1, LAMB2, LAMC1, LAMP1, LAPTM4A, LARP6, LDHA, LEPR, LGALS1, LGI4, LHFPL6, LIMA1, LIMCH1, LMBRD1, LMCD1, LMF2, LMNA, LMTK1, LNPEP, LONP2, LOX, LOXL1, LPCAT2, LRP1, LRP10, LRRC17, LRRN4CL, LSP1, LTAP1, LTBP1, LTBP2, LTBP4, LTC4S, LUC7L, LUC7L3, LUM, MACF1, MAF, MAF1, MAFB, MAFF, MAGED2, MAL, MAN1A2, MAN2A1, MAP1B, MAP1LC3A, MAP4, MARCKS, MARCKSL1, MATN2, MBNL1, MBP, MCAM, MCL1, MCRIP1, MCUB, MDH2, MEDAG, MEF2A, MEGF6, MEGF9, MELTF, MEOX2, MESD, METRN, METRNL, MFAP2, MFAP4, MFAP5, MGAT1, MGP, MGST1, MIA, MIA3, MICALL2, MIDN, MINDY2, MKLN1, MKNK2, MLH3, MLXIP, MMP23B, MOCS2, MORF4L1, MPHOSPH10, MPLKIP, MPRIP, MPZ, MRAS, MRPL21, MRPL27, MRPL33, MRPL4, MRPL55, MRPS7, MSN, MSX1, MT-ATP6, MT-ATP8, MT-CO1, MT-CO2, MT-CO3, MT-CYB, MT-ND1, MT-ND2, MT-ND3, MT-ND4, MT-ND4L, MT1A, MT1E, MT1M, MT1X, MT2A, MTIF3, MTSS1, MVP, MXD4, MXRA8, MYADM, MYC, MYH10, MYH9, MYL12A, MYL12B, MYL6, MYL9, MYLIP, MYO6, MYOC, MYOF, N4BP2L2, NAA20, NABP1, NACA, NAMPT, NAP1L4, NASP, NAV1, NBN, NCAM1, NCOA1, NCOA7, NCOR1, NCOR2, NDRG1, NDRG2, NDUFA13, NDUFA3, NDUFA5, NDUFAB1, NDUFB7, NDUFC1, NDUFC2, NDUFS7, NEDD9, NET1, NEU1, NFE2L2, NFIB, NFIX, NFKBIA, NFKBIZ, NGFR, NHERF2, NHSL1, NICOL1, NID1, NIFK, NNMT, NPDC1, NPM1, NPR1, NR2F1, NR2F2, NR4A1, NRBP1, NRBP2, NRDC, NRN1, NRP1, NRP2, NRXN1, NRXN3, NSD3, NT5E, NTM, NTN4, NTRK2, NUB1, NUCKS1, NUCLEOLIN, NUMA1, OAT, OAZ1, ODF2L, OGFRL1, OGN, OGT, OLFML2A, OLFML2B, OMD, OPTN, ORAI3, ORMDL1, OSR1, OSR2, OST4, OXR1, P2RY14, P4HA2, PABPC1, PAK3, PALLD, PALM, PAM, PAMR1, PAPOLA, PAPSS1, PARVA, PCBP1, PCDH9, PCM1, PCOLCE2, PCSK5, PCSK6, PCYOX1, PDCD5, PDCD6IP, PDGFD, PDGFRA, PDGFRB, PDGFRL, PDHB, PDLIM4, PDLIM5, PDLIM7, PDPN, PDS5B, PEAK1, PEAR1, PER1, PERP, PFN1, PHB1, PHF14, PHF20, PHF20L1, PHF3, PHGDH, PHLDA1, PI16, PID1, PIGT, PIK3R1, PKDCC, PKM, PKN2, PLA2G2A, PLAC9, PLAGL1, PLAT, PLAU, PLCB1, PLEKHA3, PLEKHA4, PLEKHH2, PLIN2, PLK2, PLK3, PLLP, PLP1, PLPP1, PLPP3, PLS3, PLTP, PLXDC2, PLXNA4, PMEPA1, PMP22, PNISR, PNN, PNRC1, PODN, PODNL1, POLG2, POLK, POLR2I, POLR2L, PPDPF, PPFIBP1, PPIA, PPIC, PPIL4, PPM1G, PPP1CA, PPP1CB, PPP1R10, PPP1R12A, PPP1R12B, PPP1R14B, PPP1R15A, PPP2R2A, PRDX6, PRELP, PRKCA, PRMT1, PRNP, PROCR, PRP4K, PRPF40A, PRPF6, PRPF8, PRRX1, PRRX2, PRSS23, PSD3, PSMA7, PSMB2, PSMB7, PSMC2, PTCH1, PTCH2, PTGDS, PTGES, PTGFR, PTGIS, PTGS1, PTMA, PTMS, PTN, PTOV1, PTPRA, PTTG1IP, PWP1, PXDNL, PXN, QKI, QSOX1, RAB14, RAB23, RAB2A, RAB32, RAC1, RACK1, RALGPS2, RAMP2, RANBP1, RAP1A, RAP1B, RARRES1, RARRES2, RASD1, RASSF2, RB1CC1, RBBP4, RBBP6, RBL2, RBM25, RBM26, RBM42, RBM5, RBMS1, RBMX, RBX1, RDH10, RECQL, RELN, RER1, RERE, RERG, RETREG1, REXO2, RGCC, RGL1, RGS10, RHEB, RHOA, RHOB, RHOC, RHOQ, RND3, RNF130, RNF149, RNF19A, RNF24, RNH1, RNMT, RNPS1, ROCK1, RPL10, RPL10A, RPL11, RPL13, RPL14, RPL15, RPL17, RPL18, RPL18A, RPL19, RPL21, RPL22, RPL22L1, RPL23, RPL23A, RPL24, RPL26, RPL27, RPL28, RPL29, RPL3, RPL30, RPL32, RPL34, RPL35A, RPL36A, RPL37A, RPL39, RPL4, RPL41, RPL5, RPL6, RPL7A, RPL8, RPL9, RPLP1, RPS10, RPS11, RPS12, RPS13, RPS14, RPS15, RPS15A, RPS16, RPS19, RPS21, RPS23, RPS24, RPS25, RPS26, RPS27, RPS27A, RPS27L, RPS28, RPS3, RPS3A, RPS4X, RPS4Y1, RPS5, RPS6, RPS7, RPS8, RPS9, RPSA, RRAS, RRAS2, RRBP1, RSBN1L, RSPO3, RSRP1, RTF1, RTN4, RUFY3, RUNX1T1, RXRA, RYK, S100A10, S100A11, S100A16, S100A4, S100A6, S100A9, S100B, SAMHD1, SAP18, SAT1, SAV1, SBDS, SBSPON, SCAF11, SCAMP2, SCARA5, SCCPDH, SCN7A, SCN9A, SCOC, SCRG1, SDC2, SDCBP, SDHA, SEC31A, SEC61A1, SEC63, SECISBP2L, SEL1L, SELENBP1, SELENOP, SELENOS, SEMA3B, SEMA3C, SEMA6D, SENP6, SERF2, SERINC5, SERPINB6, SERPINE2, SERPING1, SERTAD1, SESN3, SESTD1, SETBP1, SETD7, SF3B1, SFRP2, SFRP4, SGCB, SGCE, SGMS2, SH2D4A, SH3BGRL3, SH3BP5, SH3D19, SH3GLB2, SHARPIN, SIPA1L2, SIRAL2, SKIL, SLC12A2, SLC22A17, SLC22A3, SLC25A3, SLC25A5, SLC29A1, SLC37A3, SLC38A10, SLC38A2, SLC44A1, SLC4A4, SLC4A7, SLF2, SLIT2, SLIT3, SLITRK5, SLK, SLPI, SLTM, SMAD5, SMARCA1, SMARCB1, SMC5, SMCHD1, SMIM14, SMOC2, SMURF2, SNCA, SNED1, SNRPC, SNRPD1, SNRPN, SNX5, SNX6, SNX7, SOCS1, SOCS3, SOD1, SOD2, SOD3, SON, SORCS1, SOX4, SOX6, SOX9, SP100, SPARC, SPARCL1, SPATS2L, SPON1, SPON2, SPP1, SPPL2A, SPRY1, SPRYD3, SPSB1, SPTAN1, SPTBN1, SREBF1, SREK1IP1, SRGN, SRI, SRP54, SRP72, SRPK2, SRPX, SRPX2, SRRM1, SRRM2, SRSF1, SRSF10, SRSF2, SRSF3, SRSF6, SRSF7, SSNA1, STARD13, STAT6, STAU1, STEAP4, STK17A, STK17B, STK25, STMN1, STON2, STT3B, STXBP3, STXBP6, SUCLG1, SUGP2, SULF1, SUMF2, SVBP, SVEP1, SVIL, SYNE2, SYNGR1, SYNPO2, SYPL1, SYT11, TAF1D, TAGLN, TAGLN2, TAPBP, TAX1BP1, TAX1BP3, TBC1D12, TBCB, TBL1XR1, TCEAL4, TCEAL9, TCF21, TCF25, TCF4, TCF7L2, TCIM, TCP1, TENM2, TERF1, TGFBI, TGFBR1, TGFBR3, THBS1, THBS3, THBS4, THOC2, THY1, TIAM1, TIMP1, TIMP2, TIPARP, TJP1, TK2, TLN1, TM2D1, TM2D3, TM4SF1, TMEM106C, TMEM14A, TMEM176B, TMEM205, TMEM43, TMEM9B, TMOD2, TMSB10, TMSB4X, TMTC1, TNFSF10, TNRC6A, TNXB, TOB1, TOX4, TP53I13, TP53I3, TPI1, TPM1, TPM4, TPPP3, TPST1, TPT1, TRIM28, TRIO, TRIOBP, TSC22D1, TSC22D3, TSC22D4, TSG101, TSPAN18, TSPAN8, TSPO, TSPYL2, TTC14, TTC27, TTLL7, TTYH1, TUBA1A, TUBA1B, TUBB, TUBB2A, TUBB2B, TUBB4B, TUBB6, TWIST1, TXN, TXNIP, TXNL4A, TYMP, UACA, UAP1, UBA52, UBB, UBC, UBE2A, UBE2H, UBE2I, UBE2N, UBE2S, UBL5, UBTF, UBXN6, UFL1, UGDH, UGP2, UQCR11, UQCRQ, USP48, USP53, USP8, UTRN, VAMP2, VAPA, VASH2, VASN, VAT1, VCAM1, VCAN, VEGFA, VEGFD, VGLL3, VIM, VIT, VMP1, VPS28, VPS36, VPS4B, VSIR, VWA1, WASF2, WASL, WBP4, WFDC1, WNK1, WNT10B, WNT2B, WSB1, WTAP, XKR4, XRRA1, YBX1, YBX3, YIPF3, YIPF4, YWHAE, YWHAH, YWHAZ, ZBTB20, ZBTB38, ZC3HAV1, ZCCHC24, ZDHHC21, ZEB2, ZFAND5, ZFP36, ZFP36L1, ZFP36L2, ZFYVE16, ZHX1, ZMYND11, ZNF207, ZNF292, ZNF32, ZNF322, ZNF358, ZNF385A, ZNF511, ZNF638, ZNF91, ZNHIT1, ZRANB2, ZYX
